Paper: PMC9877677
Gene lists read by software from the paper's tables and supplementary files (Rummagene). Names were converted to human gene symbols, whatever the organism studied; row order is not kept.

Column: AJH-98-E20-s003.docx-4-Antigen
Genes (11): CCR7 CD4 CD40LG CD69 CD8A CXCR5 FOXP3 IL17A IL2 IL4 TNFRSF9
